Gene lists read by software from the paper's tables and supplementary files (Rummagene). Names were converted to human gene symbols, whatever the organism studied; row order is not kept.

Genes (5): UBA7 MAB21L3 DIO2 DIO3 ACKR2
Column: genes-10-00933.nxml--Disease_ID
Caption: eight diseases had between five and 29 of the disease genes supported by literature (**Table 1**)  Comparison of the number of disease associated genes in the detected modules with literature evidence between three methods: DIAMOnD, SCA and DIMSUMD1D2D3D4D5D6D7D8

Paper: PMC6895925
